Paper: PMC12851711
Source: Rummagene, which extracts columns of genes from supplementary tables. Genes are given as human symbols even where the study used another organism, and not in the table's order.

Column: medi-105-e47368.nxml-Table_2-Target
Genes (6): AKT1, HIF1A, IL1B, IL6, TNF, TP53
